Gene lists read by software from the paper's tables and supplementary files (Rummagene). Names were converted to human gene symbols, whatever the organism studied; row order is not kept.

Genes (241): ZNF16 THRB MYF5 NEUROG2 ERG THAP1 BATF ELF3 TCF7L2 RXRG RFX5 ETV2 BCL6 EGR4 SIX1 KLF13 RFX4 TBX3 TFEC ETV1 TBX4 ERF MTF1 HOXA9 NFATC3 ELF4 CEBPG MSANTD3 ZNF354C XBP1 TWIST1 NR6A1 NEUROG1 NKX2-2 KLF9 ETV4 ETS1 MGA TP63 RUNX1 PRDM4 MYOG ZNF24 HES6 BARHL2 ATF4 SNAI3 FEV RFX7 FOXA3 GFI1 SMAD3 HES1 ZBTB26 TBX20 FOXN3 CEBPD NFIX FOXD1 EVX2 SMAD5 NR2C2 HIF1A RREB1 DUX4 STAT1 TBX1 GATA3 TBX19 POU6F2 RORB RXRB OVOL1 KLF2 BARHL1 NR1D2 ZEB1 ZNF341 OLIG2 HLTF FOXI1 SRY TBX15 TP53 IRF6 HOXB9 RORA CUX1 ZFP57 HSF1 DUXA RORC ESRRA HOXA6 NFIA NR1I2 RFX1 TCF7L1 ETS2 ETV3 GLIS3 OVOL2 ZNF682 RUNX2 RFX3 HOXC13 FOXO4 HEY2 RFX2 IRF2 OLIG1 HOXC10 MNX1 GRHL2 NFATC4 FOXO3 E2F4 HESX1 SOX12 GATA4 FOXP3 ZBTB18 HOXD11 SOX14 FOXE1 KLF4 ZNF136 EGR3 SOX4 ZIC3 SREBF1 TFDP1 CDX2 RELA HOXC9 HOXA10 E2F6 GLIS2 MYBL1 TCF7 HSF2 ZBED1 ZNF148 NFKB2 SOX21 HEY1 ELK1 NFATC2 IRF4 NR1H4 CUX2 SIX2 NR2F2 IRF9 GABPA TBX6 EOMES SP2 ZBTB7A SREBF2 NFKB1 HIC2 GLIS1 NFAT5 FOXL1 E2F2 TBX2 ZNF410 FOSL1 EN2 NR1I3 ZIC4 NKX2-3 HOXB7 FOXH1 HINFP HES2 RELB NR4A2 KLF17 GRHL1 SP8 NFIB TBX18 BHLHE23 TBX5 ELK4 GATA1 NR4A1 LBX2 NR2C1 GATA6 NR2F1 BATF3 ZNF75D TCF3 ELF2 PLAGL2 ASCL1 FOXO6 HOXD12 JUND LEF1 EGR1 SOX10 MAZ CENPB SOX15 JDP2 NFATC1 ZKSCAN1 ESRRB TFAP4 ELK3 PRDM1 HSF4 TBP HOXC12 SNAI2 NR3C2 IRF5 NKX2-8 TBR1 BACH2 ALX3 BCL6B REL NR3C1 TP73 FOS FLI1 ELF1 ELF5 PAX6 JUNB PITX3 TBX21 ZNF274 NFE2 SOX18 IRF1
Column: NIHMS2210149-supplement-aea4041_Suppl_Excel_seq2_v2.xls-Sheet1-Unnamed_1

Genes (277): KLF15 ZNF384 ERG ERF POU3F1 FOXK1 FOXH1 PAX3 PITX1 PRDM4 SP2 BHLHE40 NFE2L1 ZBTB26 RXRG MAX BATF3 MNT KLF16 ZSCAN4 OTX1 HES6 NFE2 IRF8 ETV5 TCF3 ALX3 IRF5 SPIC PBX3 ZSCAN29 NFYB ZIC5 PKNOX1 RFX1 SP1 SP4 SOX21 TGIF2LX CEBPE E2F2 NRL RXRB CREB1 HLF TBX20 RUNX1 KLF10 IRF4 MAFA IRF3 IRF6 PPARD ELF1 GRHL2 POU5F1B KLF11 POU4F3 NFAT5 ZNF652 NR4A2 TFAP2E IRF1 RFX7 E2F3 ZNF148 PBX2 ZNF274 THRB LHX2 KLF9 E2F8 HLTF PAX6 ZBTB7A CREM RORC REL ELK4 E2F1 BSX FOXC1 ELF5 POU3F4 NFYA SP8 POU3F2 NR1D2 POU5F1 BARX2 HOXA9 MLXIPL NKX2-2 TGIF2LY RORB POU4F1 DMRTC2 DUX4 DPRX HOXC9 POU3F3 NHLH2 HNF4A TP73 KLF6 MAZ POU2F1 NHLH1 ZEB1 POU6F1 ARNT2 TFEC ETS2 HOXB13 FOXP2 GATA4 POU4F2 SOX15 PBX1 CTCF SOX9 ZFP42 ONECUT3 ZBTB12 JUND RFX3 JUNB ETV4 GSC2 NR2C1 MITF HSF2 MEOX2 FOXP1 GBX1 RREB1 MEF2A ELF2 BACH1 EHF GMEB2 TGIF2 ELF3 FOXA3 EGR1 PHOX2B ETS1 POU1F1 RELB BATF HOXB9 FOXE1 ATF6 BARHL1 MAFF ONECUT2 THAP1 HIF1A ZBTB7C EMX2 STAT1 ZKSCAN1 YY2 POU2F3 FOXD2 ELF4 SPIB SPI1 ETV2 HNF1A FLI1 ONECUT1 MEIS2 BHLHE41 KLF3 ATF4 IKZF1 RARA MEF2D FOXC2 HNF4G EGR2 TGIF1 ZNF460 CENPB TFDP1 PLAGL2 E2F6 ZNF382 MSX1 ELK3 SOHLH2 NR1H4 ZNF24 SP3 CTCFL NR1I2 MLX TFE3 DUXA TFEB ELK1 KLF14 TCFL5 TCF4 ZBTB33 HOXA10 CEBPB NFYC MEF2C E2F4 GATA6 OSR2 MYC ZNF263 NFKB2 TBP E2F7 TFCP2 FOXK2 NRF1 HES2 IRF2 TWIST1 ATF7 NR2C2 TLX2 HOXD12 FEV CEBPG HOXC10 MEF2B CUX2 RUNX2 ESRRA SRF VENTX HSF4 MIXL1 RFX5 HSF1 HES1 ZNF682 LHX6 GABPA ETV3 FOXA2 DMRTA2 ETV6 FOSL1 THAP11 ZNF143 YY1 POU2F2 FOXF2 IRF9 NR6A1 KLF2 CREB3L4 KLF5 GATA2 EBF1 ATF3 ZNF449 CREB3L1 JUN SPDEF ESRRB SOX13 MZF1 ZBTB7B KLF13 RAX ZKSCAN5 MYOD1 OTX2 ETV1
Column: NIHMS2210149-supplement-aea4041_Suppl_Excel_seq6_v2.xls-Sheet1-Unnamed_1

Paper: PMC13621437
